Paper: PMC11897533
Source: Rummagene, which extracts columns of genes from supplementary tables. Genes are given as human symbols even where the study used another organism, and not in the table's order.

Column: CAI2-4-e70004-s001.docx-1-Gene; CAI2-4-e70004-s001.docx-7-Gene
Genes (6): JAK3, BLK, CSK, ERBB2, TEC, PLCG2
